Gene lists read by software from the paper's tables and supplementary files (Rummagene). Names were converted to human gene symbols, whatever the organism studied; row order is not kept.

Genes (1054): A1BG A2M ABAT ABI3BP ABRACL ACAA1 ACAA2 ACAN ACAT2 ACE ACLY ACO1 ACTBL2 ACTC1 ACTG1 ACTN1 ACTN4 ACTR2 ACTR3 ACY1 ADA2 ADAM8 ADAM9 ADAMDEC1 ADAMTS13 ADGRF5 ADGRL4 ADH1A ADH1B ADH1C ADH4 ADH5 ADIPOQ ADIRF AFM AGER AGRN AGT AGXT AHNAK AHSG AHSP AIFM1 AKR1A1 AKR1B1 AKR1C3 AKR7A2 ALAD ALB ALCAM ALDH16A1 ALDH1A1 ALDH2 ALDH9A1 ALDOA ALDOB ALDOC ALPL AMBP ANG ANGPT1 ANGPT2 ANGPTL3 ANGPTL8 ANK1 ANKRD26 ANP32A ANPEP ANXA1 ANXA2 ANXA3 ANXA5 AOC3 AOX1 APCS APLP1 APLP2 APMAP APOA1 APOA2 APOA4 APOA5 APOB APOC1 APOC2 APOC3 APOC4 APOD APOE APOF APOH APOL1 APOL2 APOL4 APOM APP ARG1 ARHGDIA ARHGDIB ARPC1B ARPC2 ARPC3 ARPC4 ARPP19 ART3 ASGR2 ASL ASS1 ATIC ATP5F1A ATP5F1B ATRN AXL AZGP1 B2M B3GNT2 BASP1 BCHE BHMT BIN2 BLMH BLVRB BMP1 BPGM BPIFB1 BPIFB2 BRD1 BTD BTF3 BTK C1QA C1QB C1QC C1R C1RL C1S C2 C3 C4A C4B C4BPA C4BPB C5 C6 C7 C8A C8B C8G C9 C9orf40 CA1 CA2 CA3 CACNA2D1 CADM1 CALCA CALD1 CALR CAMK2D CAMP CAP1 CAPN1 CAPN2 CAPNS1 CAPZA1 CAPZB CARHSP1 CASP14 CAST CAT CAVIN2 CBS CCDC126 CCDC25 CCDC80 CCL14 CCL16 CCL18 CCN2 CCN5 CCT3 CCT4 CCT7 CD109 CD14 CD163 CD177 CD276 CD44 CD46 CD59 CD5L CD9 CD93 CDA CDH1 CDH13 CDH2 CDH5 CDHR2 CDHR5 CDSN CDV3 CEACAM1 CENPF CES1 CETP CFB CFD CFH CFHR1 CFHR2 CFHR3 CFHR4 CFHR5 CFI CFL1 CFP CHGA CHGB CHI3L1 CHIT1 CHL1 CHRDL1 CKB CKM CLEC11A CLEC3B CLIC1 CLIC4 CLPS CLSTN1 CLTC CLU CNDP1 CNN2 CNOT1 CNPY2 CNTN1 COL15A1 COL18A1 COL1A1 COL1A2 COL3A1 COL4A2 COL5A1 COL6A1 COL6A3 COLEC10 COLEC12 COMP CORO1A CORO1B CORO1C CP CPB1 CPB2 CPN1 CPN2 CPNE3 CPS1 CR2 CRISP3 CRKL CRP CRTAC1 CRYZ CSF1 CSF1R CSRP1 CSRP3 CST1 CST3 CST4 CST6 CSTA CSTB CTBS CTSA CTSB CTSC CTSD CTSG CTSH CTSS CTSZ CTTN CUTA CXCL2 CXCL5 CYB5A CYCS CYTL1 DAG1 DBH DBI DCD DCXR DDAH1 DDT DEFA1 DEFA5 DEFA6 DES DKK3 DLD DMGDH DMKN DMTN DNPEP DPEP2 DPP3 DPYSL2 DSC1 DSC2 DSC3 DSG1 DSG2 DSP DSTN ECI1 ECM1 EEF1A1 EEF2 EFEMP1 EFNB1 EFNB2 EFTUD2 EGF EGFR EHD1 EHD3 EIF3I EIF4A1 EIF4A2 EIF5A ELN ELOB EMILIN2 ENG ENO1 ENO2 ENO3 ENPEP ENPP2 ENSA EPB41 EPCAM EPHA1 EPHX2 EPPK1 ERAP1 ERAP2 ERBB2 ERN1 ERP29 ERP44 ESAM ESD EZR F10 F11 F12 F13A1 F13B F2 F5 F7 F8 F9 FABP1 FABP3 FABP4 FABP5 FAH FAM3C FASN FBLN1 FBLN5 FBN1 FBP1 FBP2 FCGBP FCGR2A FCGR3A FCGR3B FCN1 FCN2 FCN3 FDPS FERMT3 FETUB FGA FGB FGF23 FGFR1 FGFR4 FGG FGL1 FGL2 FH FHL1 FKBP1A FKBP3 FKBP5 FLNA FLNB FLNC FLT1 FLT4 FN1 FOLR3 FSCN1 FST FSTL1 FSTL3 FTH1 FTL FUCA1 FUCA2 G0S2 G6PD GALNT2 GANAB GAPDH GART GATM GBE1 GC GCLC GDA GDF15 GDI1 GDI2 GFAP GGH GHRL GKN1 GLIPR2 GLO1 GLRX GLUD1 GM2A GNB1 GNPTG GOLM1 GOT1 GOT2 GP1BA GP5 GPD1 GPI GPLD1 GPT GPX1 GPX3 GRB2 GRHPR GRN GSN GSR GSS GSTA1 GSTO1 GSTP1 GUCA2A GULP1 H1-2 H1-4 H1-5 H2AZ1 H2BC12 H6PD HABP2 HAGH HBA1 HBB HBD HBG2 HBZ HDGF HEG1 HEXB HGF HGFAC HINT1 HLA-A HLA-B HLA-C HMGB1 HMGB2 HMGN2 HNRNPA1 HNRNPA2B1 HNRNPA3 HNRNPC HNRNPK HNRNPU HNRNPUL2 HP HPCAL1 HPD HPR HPRT1 HPX HRG HSD17B10 HSP90AA1 HSP90AB1 HSP90B1 HSPA1A HSPA4 HSPA5 HSPA8 HSPA9 HSPB1 HSPD1 HSPE1 HSPG2 HYOU1 ICAM1 ICOSLG IDH1 IFNAR1 IFNAR2 IGF1 IGF1R IGF2 IGF2R IGFALS IGFBP1 IGFBP3 IGFBP4 IGFBP5 IGFBP6 IGFBP7 IGSF8 IL18 IL18BP IL1R2 IL1RAP IL1RN IL33R IL6R IL6ST ILK INHBA INHBC INHBE INPP5D ISOC2 ITGA2B ITGB1 ITGB3 ITIH1 ITIH2 ITIH3 ITIH4 ITLN1 ITM2B JCHAIN JPT1 JUP KDR KIAA0319L KIT KITLG KLK6 KLKB1 KNG1 KRAS KRT1 KRT14 KRT15 KRT16 KRT17 KRT18 KRT19 KRT2 KRT78 KRT8 KRT9 KRTDAP LAIR1 LALBA LAMA2 LAMB1 LAMB2 LAMC1 LAMP1 LAMP2 LAMTOR3 LAP3 LASP1 LBP LCAT LCN1 LCN2 LCP1 LDB3 LDHA LDHB LEAP2 LEP LEPR LGALS1 LGALS3BP LGALSL LILRA3 LIMS1 LMAN2 LMNA LMNB1 LMNB2 LOXL1 LPA LPL LRG1 LRP1 LSAMP LTA4H LTBP1 LTBP2 LTBP4 LTF LUM LYNX1 LYVE1 LYZ MAN1A1 MAN2A1 MANBA MANF MAPRE1 MASP1 MASP2 MB MBL2 MBP MCAM MCFD2 MDH1 MDH2 MDK ME1 MEGF8 MEP1A MET MFAP4 MFAP5 MGP MIF MINPP1 MME MMP1 MMP14 MMP2 MMP3 MMP7 MMP8 MMP9 MMRN1 MMRN2 MPO MPST MSN MST1 MT2A MTPN MYDGF MYH2 MYH7 MYH9 MYL1 MYL12B MYL3 MYL6 NACA NAGLU NAP1L1 NAP1L4 NAXE NBL1 NCAM1 NECTIN1 NEDD8 NEGR1 NEO1 NID1 NID2 NIT2 NME1 NME2 NME3 NNMT NOTCH2 NPC2 NPEPPS NPM1 NPPA NPPB NQO2 NRCAM NRGN NRP1 NT5C3A NTM NUCB1 NUP88 NUP98 NUTF2 OGN OIT3 OLFM1 ORM1 ORM2 OSCAR OSM OSMR OTC P4HB PA2G4 PABPC1 PARK7 PARVB PCBP1 PCBP2 PCCA PCK2 PCMT1 PCOLCE PCSK1N PCSK9 PCYOX1 PDGFB PDGFRA PDIA3 PDIA4 PDIA6 PDLIM1 PDLIM3 PDLIM5 PEBP1 PEBP4 PECAM1 PEPD PF4 PF4V1 PFN1 PGAM1 PGAM2 PGD PGK1 PGLS PGLYRP1 PGLYRP2 PGM1 PI16 PI3 PIGR PIK3IP1 PIP PKLR PKM PLAT PLEC PLEK PLG PLIN3 PLOD1 PLS3 PLTP PLXDC2 PLXNB1 PLXNB2 PNLIP PNP POMC PON1 PON3 POSTN PPBP PPCS PPIA PPIB PRCP PRDX1 PRDX2 PRDX3 PRDX5 PRDX6 PRELP PREP PRG2 PRG4 PRKCSH PRL PRNP PROC PROCR PROS1 PROZ PRSS1 PRSS2 PRSS23 PRTN3 PSAP PSAT1 PSMA1 PSMA2 PSMA3 PSMA4 PSMA5 PSMA6 PSMA7 PSMB1 PSMB2 PSMB3 PSMB4 PSMB5 PSMB6 PSMB7 PSMD5 PSME1 PTGDS PTGES3 PTGR1 PTMA PTPA PTPRC PTPRF PTPRG PTPRJ PTPRK PTPRM PTPRS PTX3 PVR PYGB PYGL PYGM PZP QDPR QPRT QSOX1 RAD23B RAN RANGAP1 RAP1B RARRES2 RBP4 RECK REG1A REG3A REN RETN RHOC RIDA RNASE1 RNASE2 RNASE4 RNASE6 RNASET2 RNH1 RPL12 RPL22 RPL5 RPS10 RPS12 RPS14 RPS18 RPS19 RPS2 RPS20 RPS23 RPS28 RPS3 RPS5 RPSA RSU1 S100A1 S100A10 S100A11 S100A12 S100A4 S100A6 S100A8 S100A9 S100P SAA1 SARNP SBSN SCG2 SCG3 SCG5 SCGB1A1 SCP2 SDC1 SDF4 SECTM1 SELE SELENBP1 SELENOP SELP SEMG2 SERBP1 SERPINA1 SERPINA10 SERPINA11 SERPINA3 SERPINA4 SERPINA5 SERPINA6 SERPINB1 SERPINB4 SERPINB6 SERPINC1 SERPIND1 SERPINE1 SERPINF1 SERPINF2 SERPING1 SFN SH3BGRL SH3BGRL2 SH3BGRL3 SHBG SHMT1 SIGLEC14 SIRPA SLC38A10 SLC3A2 SLC4A1 SLPI SLURP1 SNCA SOD1 SOD2 SOD3 SORD SPARC SPARCL1 SPINK1 SPINK5 SPINK7 SPINT1 SPP1 SPP2 SPTA1 SPTB SPTBN1 STIP1 STMN1 STOM STX7 STXBP2 SUCLG1 SUMO3 SVEP1 SYMPK TAGLN2 TALDO1 TARS1 TBCA TEK TF TFPI TFRC TG TGFB1 TGFBR2 TGFBR3 THBS1 THBS2 THBS4 THOP1 THY1 TIMP1 TIMP2 TKFC TKT TLN1 TMPO TMSB10 TMSB4X TNC TNFRSF10C TNFRSF1A TNFRSF1B TNFSF13B TNNC1 TNNT2 TNXB TPI1 TPM1 TPM2 TPM3 TPM4 TPP1 TPT1 TRAP1 TTN TTR TUBA1C TUBA4A TUBB1 TUBB3 TUBB8 TWF2 TXN TXNDC12 TXNDC5 TXNRD1 TXNRD2 UBA1 UBE2D3 UBE2L3 UBE2N UCHL1 UGGT1 UGP2 UMOD UNC13D UNC45A UPB1 URB2 UROC1 UROD USP14 UTRN VASN VASP VCAM1 VCAN VCL VCP VEGFD VGF VIM VNN1 VSIG4 VTN VWF WARS1 WDR1 WFDC2 YBX1 YWHAB YWHAE YWHAG YWHAH YWHAQ YWHAZ ZYX
Column: 12014_2019_9237_MOESM1_ESM.xlsx-S3-Unnamed_2
Caption: Additional file 1: Table S1. Summary of human cases used in this study. Table S2. Serum proteome profiling of AD and control cases by TMT–LC/LC-MS/MS. Table S3. Dynamic range analysis based on plasma proteome database concentration and MS-derived abundance index. Table S4. Differentially expressed serum proteins in AD and control cases by TMT–LC/LC-MS/MS

Genes (30): AGXT2 AK2 ATF7IP2 BRF1 CGN CHRDL2 CLIP1 CPT2 CYCS DLD DMXL2 DNAH5 ECHDC2 GATM GLYAT GSTK1 HSD17B10 HSD17B8 HSPA9 INCENP NPL OLFM3 PCK2 PEF1 PUS10 RC3H2 ROCK1 RPLP1 TPD52L1 ZNF862
Column: 12014_2019_9237_MOESM1_ESM.xlsx-S4-Additional_Table_S4_Differentially_expressed_serum_proteins_in_AD_and_control_cases_by_TMT-LC_LC-MS_MS

Paper: PMC6472024
